Paper: PMC11186839
Source: Rummagene, which extracts columns of genes from supplementary tables. Genes are given as human symbols even where the study used another organism, and not in the table's order.

Column: 41467_2024_Article_49242.nxml-Table_1-Gene
Genes (9): HSPA8, NOP16, PTMA, CCND1, RPL35, SUB1, POU5F1, GYPC, NDUFB4

Column: 41467_2024_Article_49242.nxml-Table_2-Gene
Genes (10): ATP5MF, NDUFA1, SMAP1, NDUFB4, TFPI2, EIF4A1, KRT10, NUTF2, NDN, SLX1A
